Paper: PMC9843260
Source: Rummagene, which extracts columns of genes from supplementary tables. Genes are given as human symbols even where the study used another organism, and not in the table's order.

Column: mmc1.docx-0-Unnamed_0
Genes (7): BAG6 C6orf47 CLIC1 GPANK1 MSH5 PRB3 WHR1
